Paper: PMC4666384
Source: Rummagene, which extracts columns of genes from supplementary tables. Genes are given as human symbols even where the study used another organism, and not in the table's order.

Column: supp_gkv733_nar-01688-met-z-2015-File011.xlsx-Andersen-Unnamed_2
Caption: SUPPLEMENTARY DATA
Genes (19): TCOF1, SP1, F9, OPRM1, PTGS2, CETP, ITGA2, LIPC, IRF2, ALOX15, HOXB7, FECH, NFKBIL1, FTH1, GPD2, FLT1, AFP, SFTPB, APLNR

Column: supp_gkv733_nar-01688-met-z-2015-File011.xlsx-Epstein-Gene
Caption: SUPPLEMENTARY DATA
Genes (8): F9, HBM, HBB, SOX9, IRF6, COL1A1, PKLR, GP1BB

Column: supp_gkv733_nar-01688-met-z-2015-File011.xlsx-HGMD-Unnamed_2
Caption: SUPPLEMENTARY DATA
Genes (24): UGT2B17, FAS, UGT1A7, LEP, FABP4, CHGB, MYC, ADAMTS18, IL18, FMO1, CHRNA3, SLC7A1, SIRT1, TMPRSS2, SORT1, GSTM1, GFI1B, IGF1, FZD1, HBG2, IL4, MPZ, SLC47A1, FOXE1
